Source: Rummagene, which extracts columns of genes from supplementary tables. Genes are given as human symbols even where the study used another organism, and not in the table's order.

Genes (9): CSK, IKBKB, IKBKG, IRAK1, LTA, NOD2, STAT3, TLR2, TNFRSF1A
Column: ijms-25-04928.nxml-Table_2-RNA-Seq

Paper: PMC11084705
